Paper: PMC7933688
Source: Rummagene, which extracts columns of genes from supplementary tables. Genes are given as human symbols even where the study used another organism, and not in the table's order.

Column: Table_1.xlsx-st_lnlvidd-Unnamed_1
Caption: Click here for additional data file
Genes (41): GRHL2, PDE12, OMP, TRAPPC11, CHST11, MYRIP, WNT7B, ZNF775, ARFRP1, AXL, MEIS2, HAX1, CKAP2, PACC1, PDIA6, SLC27A6, CNN2, CORO2B, SHISA3, BRD1, GZMB, NR1D1, TCF7L1, INTS2, BMPR1B, PTGER3, RHOF, DENND3, MORN4, ZBTB44, FCGR2B, ITIH4, EPHX4, SFXN5, DUSP26, MBL2, GPD1, PSG7, IFITM10, NKAIN2, ZBTB16
